Paper: PMC3460825
Gene lists read by software from the paper's tables and supplementary files (Rummagene). Names were converted to human gene symbols, whatever the organism studied; row order is not kept.

Column: pone.0046182.s001.docx-0-Gene_symbol
Caption: Differential expression between human and bonobo fibroblasts of genes previously shown to be associated with resistance to MMC.(DOCX)  Click here for additional data file
Genes (10): ABCB1, ERCC1, GCLC, GCLM, GPX1, GSR, GSTP1, NQO1, POR, XDH
